Paper: PMC6848891
Source: Rummagene, which extracts columns of genes from supplementary tables. Genes are given as human symbols even where the study used another organism, and not in the table's order.

Column: DataSheet_1.xlsx-supplementary_Table_1-Supplementary_Table_1_Primer_sequences_and_antibodies_used_for_experiments
Caption: 10 µl final volume per reaction. Primer sets for real-time PCR are listed in **Supplementary Table 1**  Click here for additional data file
Genes (15): IRF9, OAS1, MX1, EEF2, SOCS3, SOCS1, JAK2, OAS2, MX2, JAK3, C1R, STAT3, JAK1, GRIK4, IRF7

Column: DataSheet_1.xlsx-Supplementary_Table_4-Supplementary_Table_4_STAT3_partner_proteins_as_determined_by_mass_spectrometry
Caption: 10 µl final volume per reaction. Primer sets for real-time PCR are listed in **Supplementary Table 1**  Click here for additional data file
Genes (697): MSH2, UBAP2L, TFRC, HNRNPR, NUP133, TJP1, RPS4Y1, FLNC, ACOT7, IMMT, ATP5MF, DDX50, KIF11, RPS24, MYO6, GTF2I, CIRBP, CIT, CHMP4B, TALDO1, THOC6, EIF3C, GNB2, G3BP2, SMCHD1, CSRP1, ALDOC, ATP2A2, DNAJC13, ECD, SAE1, GNL3, UBE2NL, LYZ, MOGS, THBS1, RPL11, PGAM1, ACO2, SLC25A11, TUBB, EPHA2, IGF2BP1, YWHAH, TOP2A, MCM3, RSL1D1, COPA, RBM4, MYO1E, LRPPRC, MAPK1, RPL12, MSN, RPLP1, TMOD3, PHB1, SNRPD2, TWF2, TOMM40, TJP2, COPB2, MYLK, SLC16A3, GAPDH, ZYX, HSPB1, ATP5F1C, DRG1, ARPC3, MYH14, NUP205, RPL7A, SSR3, THRAP3, HNRNPH3, PLEKHG3, VDAC3, RPS9, MDH2, RAB3B, HNRNPD, PRKCSH, PSMD7, TLN1, SLC25A5, CTNND1, SFXN1, EHD2, NDUFB5, EZR, TMPO, RPS2, HSPA5, SNRPD1, LUZP1, EEF1D, LIMA1, PPP1R18, IQGAP1, MCM5, HSP90AB1, DHX15, NOP2, PABPC1, DNAJB1, RPL23, BCAS2, CNN1, LASP1, TK1, ENO1, CNP, ASPH, SNRPB, WIZ, KIF23, SMARCC2, ACTN1, PDAP1, DDX5, NDUFB4, HMGA1, BASP1, COPE, RAB5C, LARS1, MPRIP, VAPA, DCUN1D1, PFN1, STRAP, SMC3, GTF2E2, RACK1, TAX1BP3, RPL22, YWHAZ, PRPH, NEXN, SIN3A, KARS1, RPL8, CRIP2, ATAD3A, ATXN2, NUP93, RPS13, MBD3, SIPA1, HSD17B4, ENAH, ELAVL1, H1-2, CNN2, PRMT1, TXLNA, TAGLN3, TCP1, HSPA1B, RPL9, HNRNPA3, ALYREF, DDX3Y, AK2, RPL31, MTCH2, FUS, PICALM, MCM4, LRRFIP2, DNAH9, ALCAM, ACTR2, XPO1, ANXA5, MRPL2, BCLAF1, AIF1L, PNMA2, ANXA6, APOL2, RPA1, MYH9, PDCD5, HSPA8, OTUB1, RPL23A, KPNB1, ARF4, SRSF1, EIF4H, PPP1CB, PCNA, PPIF, ABCF1, CTPS1, SYNCRIP, USP5, HSP90AA1, HBB, CNOT12, G3BP1, ZNF326, STOML2, CEBPZ, NOSIP, HNRNPUL1, RPS25, NPM1, TRA2B, ITGB1, KIF2C, CDC5L, NOC3L, LRRFIP1, SIN3B, HYOU1, ATP5PD, MACF1, PPIA, ESYT1, RAB1A, TPR, LDHB, EFTUD2, HNRNPA1L2, SEC24C, APRT, PDS5A, EEF1B2, RPL21, RACGAP1, SPTBN2, F5, MAP1B, EPRS1, SMARCA4, EFHD2, ESYT2, RPS4X, TMOD2, MRPS9, SNRPD3, GOT1, DENND2B, TOMM20, GANAB, CYCS, INF2, EIF4A2, CAPRIN1, HSPA4, RARS1, DDX17, MAP2K3, AP3D1, CAD, COL1A1, MTA2, TRA2A, RPL6, ATP1A1, TUBB4B, CLTC, CBR1, RPLP0, CORO1C, EEF2, MED21, NDUFA9, RPS7, SLC3A2, CALD1, NACA, XRCC5, PEA15, RPS16, ACTN2, RPL19, SNRPA1, MYL6B, RPL7, RBM39, PDLIM7, PSME2, HDLBP, TIMM50, WDR1, BOP1, MTHFD1, NUP35, TPM3, PRR11, PRPF6, PLCB4, APEX1, EIF3D, PPP2CA, CANX, SLC1A5, RPL24, NDUFS3, AHNAK, HSPD1, RAP1A, ACLY, VDAC1, PKM, MRPL41, STMN1, YWHAG, AIP, PPP1CA, SNRNP200, TAGLN2, FLNB, PRPS2, ACAA1, GGH, ACTN4, PPP1R13L, PLEC, H2AX, CTNNA1, DOCK7, PDCD11, VDAC2, ATIC, DDX18, RPRD1B, ARPC4, PSPC1, MEST, SPTBN1, FN1, PALLD, ALDOA, RPS10, SPTAN1, COPS8, RAI14, LRRC59, MRPL1, EPS8L2, SRSF11, SART1, CRYZ, DDX21, LMNB2, DCTN1, CHMP5, PLOD2, COPS4, DCAF7, DDX24, PPP1R9A, SRRT, RAB10, POLR3A, RPS26, HNRNPM, RPS8, RFC2, HNRNPAB, RPL34, DDX27, MAP7D1, PPIB, NAT10, IARS1, HNRNPDL, GATAD2B, CLIC1, ACAT1, TARDBP, HSP90B1, VCP, SCRIB, MTFR1, PFAS, MYO18A, GNAS, RPL14, TRIOBP, ADNP, NOL6, FXR1, RALY, SMC4, SBF1, VPS35, P4HB, HNRNPCL2, EIF5A, GNAI3, RFC4, ACOT8, YWHAB, CAPZA2, TPM2, MYO1C, MYL12A, SLC25A3, UBA1, SPECC1, PYGB, HMGB2, DHX30, RPS17, RRBP1, MAP4, RPL27, FTSJ3, SRSF10, CRK, HES2, NUP155, HEATR1, ATXN2L, ECI2, MARCKS, HADHA, REXO2, UACA, CALM2, HNRNPF, TOMM34, MCM2, RPL18, PTRH2, CDC42EP3, SRP68, DHX9, RAB7A, PRDX1, PFKP, ILF3, EIF3L, HSD17B10, CDC42, VAPB, TWF1, SF3B6, RFC3, KPNA2, RPS5, ZC3H4, VTN, KTN1, PALM2AKAP2, AFAP1, PNO1, EIF3I, H3C15, ANXA1, PYGL, NOP9, SNRPB2, PHB2, SNU13, ARHGDIA, DNAJC8, TRIM28, ANLN, GNA14, MLEC, CAPZA1, MYO1B, GSTP1, RPS19, RPLP2, SLC25A6, FHAD1, CMPK1, RRM1, RPN1, SEC22B, QKI, ARPC1B, MATR3, DNAJB4, HNRNPK, TEX10, MYH10, SMS, SUB1, PSMA5, NPLOC4, ALDH18A1, RPS3A, EFHD1, PRDX3, RPL3, TAGLN, UBR3, OBSL1, PPP1R12A, RPS6, NCAPG, UBXN1, EMD, MYO5A, PRDX2, XPO5, JPT2, COPG1, DDB1, TPD52L2, CHMP6, NPEPPS, ARHGAP11A, PSME3, RPL28, GLO1, PRDX4, SLIRP, CORO1B, ILF2, TKT, TMEM109, CHCHD3, HNRNPU, SF3A1, LDHA, PAFAH1B2, AP2B1, XRCC6, IQGAP3, RPS15A, SSRP1, SSBP1, TIMM23, CFL1, C19orf25, PGK1, SET, DNM1L, SYNE1, ZC3H14, PDCD6IP, DPYSL2, ANXA2, ETFA, PXDN, ATP5PO, CSE1L, YWHAQ, SEC23A, GLRX3, PCBP2, DDX54, RHOB, CLNS1A, EXOSC8, WDR75, RPS23, RPP30, PDLIM4, CTTN, EIF4G1, GMDS, TPI1, C1QBP, RPS18, CAPZB, DHX35, CAND1, RPL35, AATF, ARPC2, TPX2, HDGF, NCAPD2, SRSF8, PDLIM1, NUMA1, PFDN2, PWP2, HSPA9, FUBP1, LIMCH1, MACROH2A2, UTRN, UTP4, YWHAE, MTDH, SMARCC1, SPTB, CDKN2A, HSPH1, RAB35, MCM7, CAPNS1, SND1, CNN3, DDX1, CKAP5, COPZ1, HSPA2, KHSRP, FLII, PGRMC2, CKAP4, PDLIM2, SRSF7, TXNRD1, EPS8, TRIP12, PCBP1, GRN, NUP153, GMPS, PSMD13, LAMB1, FERMT2, MYO5B, CCDC124, EDF1, CPNE1, RPL10A, EIF5B, PAWR, TPM4, CACYBP, GOT2, ARF3, SSR4, GOLGA2, H2AC6, CCT7, RAE1, ITPRID2, HNRNPC, PFN2, VCL, DNMT1, SF3B3, PFKM, HNRNPH2, NOTCH2, RSU1, HNRNPA0, UNC45A, SPECC1L, NUP188, CTSB, SARNP, NIFK, STAT3, RPS20, MYL9, GNA11, PTMS, NUFIP2, USP10, CYB5R3, FLNA, SUPT16H, GTF2B, TPM1, GNAI2, SMTN, BUB3, HDGFL2, ITCH, UBE2L3, EIF2AK2, CCAR2, DYNC1H1, SMC1A, VARS1, RBM14, EIF3A, UGGT1, DST, TRMT112, PEBP1, KIF2A, LAMC1, SF1, RANBP1, PRRC2A, EIF6, PRPS1L1, SRPRB, LONP1, ERP29, CTNND2, CFL2, EWSR1, ACSL3, ECPAS, CTTNBP2NL, PSMC6, CD2AP, PFDN4
